Gene lists read by software from the paper's tables and supplementary files (Rummagene). Names were converted to human gene symbols, whatever the organism studied; row order is not kept.

Genes (6): C5, C6, CD4, C2, SLC25A5, C3
Column: fnhum-17-1141690.nxml--NLI
Caption: the entity of pain perceived as most severe by the participant in each case (**Table 1**)  Demographics and basic clinical characteristics of participants with spinal cord injuryC2T8T4T7T5C6T3C3C5T1–

Paper: PMC10185789
